Source: Rummagene, which extracts columns of genes from supplementary tables. Genes are given as human symbols even where the study used another organism, and not in the table's order.

Genes (1178): PRRC2C, TMSB10, NABP1, PPIL4, MAPRE1, ESRRA, BTG2, KCNJ3, PRKCB, VCL, TAF11L5, ANGPTL4, CCAR2, PHC3, CDKN2D, TIMM44, CX3CR1, TMEM243, CXXC5, CD19, PLCL2, NRBF2, STMP1, ENGASE, PAIP2, SYNGR3, PRP4K, MAX, SLC30A7, ARRDC4, EIF4G2, GNG11, NLRP3, BLTP2, MOB4, P2RX5, HLA-DOB, RPL39L, SLC44A2, TAF11L10, FASN, SLC7A5, POLRMT, CUL9, VAPA, ACADVL, HSPA4, GGNBP2, SLC25A28, DDX24, PPP1CA, ITGB1BP1, ITGB1, UAP1L1, EGR1, PABPC1, DPP7, BRAT1, SELL, ELOA, TRPS1, AUP1, OTUD1, SLC25A6, SLC25A37, PDIA6, UBXN4, C6orf62, TMEM123, RGPD4, DCP1A, GLUL, NUAK2, SYNCRIP, SYMPK, MAFK, SMC3, CMTM6, RREB1, JUP, ZCCHC14, DCAF15, CD52, PRPF3, LSR, TUBB1, NCOA4, FLYWCH1, SMU1, MBNL1, TNK2, TMC8, TRABD2B, ANO9, RNF113A, TGFB1, KLF10, CHKB, RAD54L2, ANKRD10, PLAUR, JUNB, ATF6B, OGFRL1, HPGD, STAG2, CWF19L2, TSPAN7, TXNDC5, EPOP, THAP11, BNIP2, LUC7L3, ZCCHC3, PCDHA13, NPIPB5, KCNJ2, TMSB4X, PRNP, USP17L11, PABPN1, PGAP6, LPAR6, DPYSL4, MORF4L2, SUMO1, CTSS, RAB11FIP5, HMGN3, FOS, VCAN, DDX27, ARHGAP4, BSN, KDM5A, RASSF5, EIF3B, SASH3, GPM6A, PPARD, DDX21, GP1BB, LDB1, SOX4, ASNSD1, ZNF302, HLA-DMB, ARHGAP12, HSP90AB1, RAB8A, PNPLA8, ARFGAP1, PPP2CA, ZBTB4, NCAPH2, R3HDM4, OGFR, RHOA, MTERF3, ZC3H15, FBXL18, BRD2, CDAN1, MTPN, SH2B1, FZR1, ADIPOR1, HIF1A, PPP1R2, RSRP1, TAGLN2, POLE3, PRPSAP2, EFL1, TDRD15, PSMC2, VARS2, PRELID3B, CMPK1, SUPT5H, COPS3, NKX3-1, LAMTOR5, IL32, ARF1, COMMD8, SNX9, MAFF, IRF9, ZNF703, JARID2, CHRAC1, ZNF280B, RAB1A, BBIP1, CCL4, ATP5F1B, GDPD5, H2AC6, DDX47, GTF3A, PRAF2, DENND4A, ANAPC2, USP20, N4BP2L1, ARHGEF1, ZFPM1, ACBD4, GSTO2, NOL4L, SEMA3E, RAB12, PIP4P2, PPIB, CHMP7, MIGA2, CAPN15, PHF2, CXCR5, LCP1, BROX, CSRNP1, CORO7, HSPE1, ENOX2, HSPB1, PNPLA2, P2RY11, CDCA4, LZTS3, NBL1, RANBP3, BCCIP, IER2, ARF6, STAM, CLDN11, NPIPB3, CNR1, SFMBT2, WDR74, CCDC7, ARMC5, MAPRE2, RAB35, PPP1CB, NEDD9, INSIG1, H2AZ2, CAPZA1, TUBGCP6, PCNX3, SELENOK, PDE8A, FZD6, SREK1, WDR53, KLF16, KAT7, EIF1AX, GABARAPL2, CYP2R1, ARMH1, SNRNP70, SF3B1, NOL9, FUS, NOP58, GHITM, C1orf35, COPS8, BICDL1, MGAT4B, AXL, IQCN, OVGP1, EHBP1L1, AUH, GMIP, SHLD3, SYK, APBA2, NSMCE1, SYPL1, ZNF316, HHEX, SCPEP1, AMFR, PHRF1, IL22, CALM3, MYO15B, PELI1, MAP3K8, RAB43, CLDND1, TCIRG1, TAF4B, RYK, MBNL2, EPS15, CD47, TNFSF13B, APBB2, PFN1, TCL1A, ORMDL2, RGS1, ARRDC3, MLF2, HDAC5, YTHDF2, EIF5A, TNPO2, RAVER1, MGAT2, STK17B, CPT1B, TAX1BP1, TOMM20, NANS, TUBA1B, KLC2, SKI, NPEPL1, PTP4A2, TMEM156, GABARAPL1, AKR1C3, IRS2, PNPLA6, SRSF5, TMC6, EPHB4, B4GALT1, PTMA, BACE2, JCHAIN, GZMH, PPP1R12C, TOP3B, FGF23, SAMSN1, ACADM, CD74, LPAR4, TENT2, RIC3, MED12L, SPTBN5, IGF1R, GADD45B, TSPYL1, FOSL2, SUSD3, ZNF721, PSMD2, RIOK3, SPDYE2, CLK1, LGALS3, MAP3K7CL, GPR132, SAMD1, DNAJA4, UPK3BL1, PARD6B, LTBP3, TIGIT, SKIC2, USP42, YPEL5, INPP5A, TMEM9B, FAM167A, BMF, SCYL3, HBA2, CYFIP2, BNIP3L, NFKBIZ, SOX11, SEMA7A, STRAP, SLC12A7, CSNK1G3, ADARB1, MAN2C1, DNAJB9, EMD, NHERF1, STK11, CSRNP2, ATXN7L3, CD81, CTRL, DKC1, EFNA2, CD164, PIM3, PRRG3, LONP2, LRSAM1, CXCR4, SLC22A17, G0S2, TNFAIP3, UFM1, KIF3B, LPAR2, SLCO4A1, PTBP2, LTB, RAPGEF6, SUSD4, CCDC88B, RACK1, DDX5, LENG8, GPX1, KCNJ15, CREBBP, KLF2, NCLN, MED15, HBB, RFNG, B3GAT3, BIN2, GNA13, BSDC1, FAM228A, SF1, MAPK1IP1L, NR3C1, THRA, SBF1, HMGN1, HMGN2, HLA-DQB1, RAB5IF, NUP88, BTAF1, UBE2B, DGCR8, PPIA, KCNAB2, H3C10, SEC16A, BAG3, CLYBL, FUBP1, XBP1, YBX3, NUCLEOLIN, ZNF385A, NEUROD2, GIGYF1, RABL6, CD9, GOLGA3, COL4A3, BTG1, FBXO33, STARD7, EP400, XRCC3, USP19, IER5, TYK2, PNISR, TPP1, CD37, PPP4R3A, BRF1, RPL7, PGRMC1, PSMD6, SH3BP1, HRNR, TMEM106C, MAP2K7, KDM5C, JMJD7-PLA2G4B, CDC37, PRRC2A, HLA-DPB1, HAPLN3, CTSA, CIRBP, TSPAN5, GUCD1, HLA-E, TLE5, RAB30, SRSF6, ANXA2, NUCKS1, PPM1K, DAZAP2, GRK2, TRA2A, ARID4A, PXDC1, HLA-DPA1, PLPP5, MIXL1, ZNF687, TMX4, PPP2R5C, ARSA, STRN4, DPPA4, WASF1, NGDN, NXT1, PCNP, MED23, JTB, GIMAP7, BTBD9, IL4R, RBM3, HNRNPK, WDTC1, PLEKHM2, CSDE1, CDK11B, EEF2, SRGN, EIF2AK3, RGS16, TBC1D10C, UPK3BL2, SRSF9, TSPAN2, ABHD17A, RGPD8, PJA2, C10orf71, CAPS, NDUFV3, DENND4B, ELP2, PDE6D, MRPL14, DDX39B, RBM17, CD70, TMEM87A, ATP13A1, H1-10, KPNA2, ACOT7, RASGRP2, DDOST, FAHD2B, PLEKHF2, ZC3H12A, SOCS1, NBEAL2, GNAI2, CD72, ATP2A3, DUSP1, HGS, POU2F2, CNPPD1, ARID5A, IDI1, H3-3A, SERINC5, PSENEN, INTS1, PIP4P1, NIPA2, PPP1R9B, IRF7, SELENOF, GNLY, HAGHL, AK1, DNAJB2, FCHSD1, BZW1, DUS1L, MYL12A, AP1AR, MAN1A1, FAM193B, TRIAP1, STX5, C9orf72, SNAPC4, SRRM1, LBX1, CCDC59, MADD, MAP1LC3B, HNRNPD, ARL6IP1, ORMDL1, SEC24C, GRAMD1A, KLLN, TGIF2, LINGO3, CEP95, FCRL1, SLC71A1, CD79A, TLN1, TSN, RRAS2, TGM3, FBXO44, GPBP1, PCDH9, UBE2J1, ZAP70, SREBF1, KHDRBS1, DERL1, ZBTB1, BLOC1S3, MARCKSL1, MTDH, ACOX1, EIF4H, GAA, PRR14, TNFSF9, APBB3, EML3, PNN, BCL7B, SUSD6, POLR3E, RNF168, CWC25, EIF1, SNCA, ZBTB17, AIF1, MSC, HLA-DMA, CDK5RAP3, F13A1, TTC32, GPR18, ZSCAN18, CLK2, RELA, STX4, PRR7, ATN1, PSTPIP2, HTT, KCNQ1, MYH6, TTLL12, UPF1, WHRN, SRCAP, H2BC4, CD274, DNAJA1, OST4, CASKIN1, DCAF8, INPPL1, PTOV1, ARRDC2, FOXO3, PIGK, CNN3, NKG7, WHAMM, JPT1, PFKFB3, SCRN1, FKBP1A, SON, UBALD2, PTGER4, MAU2, KLF11, VIPR1, TSPYL2, ZNF655, RGL2, DUSP5, CDK6, PISD, CIC, MAPK8IP3, SKIL, ZC3H18, CCNG2, ARHGDIB, OGA, SF3A2, STIM2, GZMB, CAMK2D, UBE2G1, SQOR, JAM3, WAC, SERINC1, BAG6, CSNK1G2, TUBA4A, FIG4, ATG2A, RANGAP1, RGPD6, SIAH2, PUF60, MEPCE, IFI30, SPRY1, PSG2, SRD5A3, NFKB2, GALNT1, PHIP, KCNN4, ZDHHC18, CHERP, GSKIP, CCNL2, TWF1, SENP5, TOX, CCDC191, TMBIM6, MACO1, APBA3, FBXL5, TNPO1, TEX13D, H4C14, TCP1, CLCN7, TCAP, CSNK2A2, HDAC10, MIMS1, TMEM266, ID2, FIGNL2, PIGQ, NRAS, TMEM14C, LONP1, RNF139, PPBP, EIF3D, IRAK3, CWC15, GPRASP1, STRN3, DHX34, SRP9, PTPRE, DNPEP, ABCD4, PLEK, RGS11, LMF2, IGLL5, HERPUD1, CDC25B, ANXA1, PRRT3, PPAN, USP22, GZMA, GOLGA7, ZNF121, OSER1, UBE2D4, LAPTM4A, C8orf82, FBRSL1, TEPSIN, ACTB, TERF2IP, TBC1D4, ACP1, MIER1, CYBA, HNRNPH1, HEPACAM, CXCL5, HIP1R, CRTC2, ADPGK, LBR, GRIK3, RNPEPL1, TTC7A, ITGA5, LILRB1, MOV10, SLTM, ASXL1, FXYD6, RBM11, BCAT2, DOK3, TSKU, TSNARE1, HELZ, RNF145, XYLT2, FURIN, DGKD, CDC42SE1, TEX54, SEPHS2, MMD, KIFC2, DUSP4, RIF1, JUND, MAF1, RSL24D1, DBF4, PDIA4, SBDS, UBXN6, DDAH2, ALOX5, FCGR3A, SRRM2, SRP72, NPIPA9, HNRNPA0, NRBP2, FLG, TFEC, TAF1D, THRAP3, HAS1, RRP1B, RASSF7, TOP2B, TRIB2, RIPK2, RAB7A, CNOT7, RELB, TMED2, VAMP8, TSPAN13, C12orf75, CEBPZ, JAKMIP1, DDB1, HSP90B1, PNRC1, DUX4, SIPA1L1, MTCH1, COPB1, CCDC82, CDKN2AIP, ITGB3, ARGLU1, LEF1, ZNF804B, ATXN2L, CCNL1, RBBP6, NBPF20, FAM107B, PHC1, CALM1, DNAJB6, TRABD, SPG21, AKIRIN1, B3GNT2, HMCES, SERF2, GCN1, PAN3, TNFRSF10B, RHOBTB2, PIM2, ITM2B, RSRC2, CLASRP, CDK16, SRPRA, MFAP1, EDC4, MYBBP1A, DUSP2, MAP4K3, RIOK1, DGKZ, SYVN1, TRPC4AP, HNRNPL, TAF1C, HSPA5, HSP90AA1, PLEKHO1, CAMTA2, MZB1, ZBTB32, GON4L, PRRC2B, TLE1, SLC7A1, TTLL3, TEX14, ING3, TMEM63B, KANSL2, DNAJB11, BCAS2, SNX3, GDI1, GADD45G, SPPL2B, SELENOO, ZNF800, CACNA1I, PHACTR1, PPP6R1, CST7, HSF1, HAUS1, TRAPPC6A, HMGB2, CYLD, CD79B, MYO9B, EFNA5, ZBTB7A, EME2, PILRB, BBC3, AHNAK2, CD14, ZNF395, BLOC1S2, MAP4K4, DHX37, PTPRA, HLA-DRA, MXI1, PON2, PPP1R7, EEIG1, PCYT1A, PHF1, IDUA, TTC13, DPP4, PUSL1, CNOT3, RASSF1, KLHL2, PLK3, MRPL38, PCNT, HNRNPM, RGS18, TBX21, CD53, RPS6KA6, ESAM, MS4A1, EIF4G1, TXNIP, PAIP1, IRAK1, PYGM, ICOS, SH3BGRL, MYL12B, IRF2BPL, DUS3L, MSL2, MORF4L1, NINJ2, EWSR1, CDK11A, MUC12, PPP4R3B, POP4, DNAJC4, P4HB, S100A4, IFNGR1, TAPBP, PER2, FBRS, MKNK2, KIF21B, TENT5C, LIPH, SFPQ, CEBPG, FAM76A, CSK, RALY, TECPR1, TNFRSF21, NCALD, TNFRSF13C, RBL2, DNMT3A, ARIH1, CBX6, ATP10A, CCT2, DIAPH2, DHX36, SH3BGRL3, COL18A1, GRK6, NASP, NEUROD1, YWHAQ, MBD1, CTNND1, SLC8B1, IRF2BP2, PGGHG, CBX3, GSAP, MISFA, GGA2, PSMB9, LCMT2, S100A9, PELP1, RUBCNL, CXXC1, PDIA3, KBTBD2, DUSP8, TRIM49, CTLA4, MTA1, TPM2, GOLT1B, GTF3C1, TUBB6, CDCA7, AKAP17A, AICDA, PNRC2, XPO6, SUCLG2, REXO1, SLC5A6, CA2, LDAH, CD27, SLC39A8, SBNO2, ACTG1, MYL5, SLC4A1, PER1, SRSF3, LIMD2, TSPAN33, SART1, PLAC9, BANK1, FCER2, ADGRL1, FOXP1, DUSP10, BAP1, PAX9, ZNF281, CXCR3, MINK1, EIF5, RHOT2, EAPP, LMO4, RBM39, RDH13, PLXNA1, IKZF5, RHOH, TBL1X, NPIPB12, PSAP, ARHGDIA, JAK3, RCOR1, NYNRIN, EFNA1, PTPN23, POLR1C, FAM13A, H2BC21, ALKBH5, CD83, SAMD3, CD55, BCL10, CYTH1, PACS2, HNRNPA2B1, PTP4A1, SARAF, TMEM259, ORC6, ARID4B, FOXK1, MRPL44, BMPR1B, NEIL1, CORO1A, TMEM175, UBE2F, ZRANB2, FBXO7, SGSM2, ETF1, D2HGDH, MLH1, CFL1, PSME4, NDUFV2, ZNF274, STK38, YWHAZ, YWHAB, SAP25, TRAM1, MOAP1, RPN2, RNF138, PTPRC, SHISA2, RMC1, HRK, CKLF, DMTN, COQ10B, TNRC6A, UBB, COL6A1, TREML1, PPP4C, VPS9D1, ELL, RAB14, SH3KBP1, HAPSTR1, IRF1, SNW1, PIK3CA, GZMK, IFRD1, LSP1, TCP11X1, NUP58, MBOAT1, TMEM33, RAPGEF3, MYLIP, UQCRFS1, DDIT4
Column: DataSheet2.csv--symbol

Paper: PMC11830603
